Paper: PMC8538638
Gene lists read by software from the paper's tables and supplementary files (Rummagene). Names were converted to human gene symbols, whatever the organism studied; row order is not kept.

Column: nutrients-13-03343.nxml--SE
Caption: in Figure 1, Figure 2 and Figure 3. Additional detailed results are shown in **Table 3**  Summary of gene−environment interaction analysis among SNP and VD traits for depression and anxiety traits0.0290.040.0020.27DPP6SEMA3EDOCK8TMCO3VTI1A
Genes (5): DOCK8 SLC9D1 VTI1A SEMA3E DPP6
